Gene lists read by software from the paper's tables and supplementary files (Rummagene). Names were converted to human gene symbols, whatever the organism studied; row order is not kept.

Genes (7): EPHA7 MGA TP53 EPHA5 STK11 NTRK3 ZFHX3
Column: bsr-42-bsr20220892.nxml--Variable
Caption: weighted by their regression coefficient, the GMS risk model was calculated for each patient (**Table 1**)  Multivariable Cox regression analysis of candidate mutation genes in the MSKCC cohortZFHX3NTRK3EPHA7MGASTK11EPHA5TP53

Paper: PMC9702799
